Paper: PMC8804208
Gene lists read by software from the paper's tables and supplementary files (Rummagene). Names were converted to human gene symbols, whatever the organism studied; row order is not kept.

Column: fonc-11-794744.nxml--Gene
Caption: frequency were found in MYH8 (95.3%), SCL17A6 (93.1%), PTPN5 (92.1%), and RB1 (90.0%) ( **Table 1**)  High allele frequency mutations identified by WES in the tumor sampleTP53MYH8SLC17A6PTPN5RB1
Genes (5): SLC17A6, TP53, PTPN5, RB1, MYH8
